Paper: PMC12421797
Gene lists read by software from the paper's tables and supplementary files (Rummagene). Names were converted to human gene symbols, whatever the organism studied; row order is not kept.

Column: dmm-18-052451-s1.pdf-1-SLC16A2
Genes (46): CCL20, DMKN, LRRN1, PSG1, GASK1B, SPARC, FNDC1, CD70, DAB2, TGFB2, CCDC80, FA2H, EFEMP1, ESRP2, ANPEP, F2R, ICAM2, CDH6, PIK3CG, DLGAP1, KIT, RAB39B, NOS1, ALPK2, CRABP1, RASAL1, MOB3B, OLFML3, MT1B, PDE5A, AKT3, PSG9, UGT8, SERPINB5, TNFSF10, NPFFR2, VEGFC, DEFB1, ANGPTL4, LRRC38, COL5A2, CLDN16, LSAMP, UNC13D, H1-0, GPRIN2
